Paper: PMC12905578
Source: Rummagene, which extracts columns of genes from supplementary tables. Genes are given as human symbols even where the study used another organism, and not in the table's order.

Column: ijbsv22p1906s4.xlsx-HAT-Flag_MS_identified_proteins-Gene_name
Genes (2083): A2M, AAAS, ABCB6, ABCB7, ABCD1, ABCD3, ABCE1, ABCF1, ABCF2, ABCF3, ABHD12, ABHD14B, ABHD16A, ABR, ACAD9, ACADM, ACADVL, ACAP2, ACAP3, ACAT1, ACIN1, ACLY, ACOT9, ACSL1, ACSL3, ACSL4, ACSM3, ACTA2, ACTB, ACTN1, ACTN4, ACTR10, ACTR1A, ACTR2, ACTR3, ACVR1, ADAM10, ADAR, ADD1, ADD3, ADISSP, ADRM1, AFAP1, AFF4, AFG2A, AFG2B, AFG3L2, AFTPH, AGK, AGO2, AGPAT1, AGPS, AGR2, AHNAK, AHR, AHSG, AIFM1, AIMP1, AIMP2, AIP, AK4, AKAP11, AKAP13, AKAP8, AKAP8L, ALB, ALDH18A1, ALDH1A3, ALDH3A2, ALDOA, ALG1, ALG10B, ALG11, ALG2, ALKBH5, ALYREF, AMPD2, ANAPC7, ANGPTL2, ANKFY1, ANKHD1, ANKRD11, ANKRD12, ANLN, ANXA1, ANXA2, ANXA5, ANXA6, AP1M1, AP2A1, AP2A2, AP2B1, AP2M1, AP2S1, AP3B1, AP3D1, AP3S1, APC, APCDD1L, APH1A, APMAP, APOOL, AQR, ARAF, ARAP3, ARCN1, ARF3, ARF4, ARF6, ARGLU1, ARHGAP21, ARHGAP32, ARHGAP42, ARHGAP5, ARHGDIA, ARHGEF1, ARHGEF10, ARHGEF2, ARHGEF40, ARHGEF7, ARID2, ARID4B, ARL1, ARL2, ARL6IP4, ARMC8, ARMCX3, ARPC1A, ARPC1B, ARPC2, ARPC3, ARPC4, ARPC5, ARPC5L, ASCC2, ASCC3, ASPH, ASXL2, ATAD1, ATAD3A, ATG101, ATG13, ATL3, ATOX1, ATP13A1, ATP1A1, ATP1B1, ATP1B3, ATP2A2, ATP5F1A, ATP5F1B, ATP5F1C, ATP5F1D, ATP5F1E, ATP5IF1, ATP5ME, ATP5MG, ATP5MJ, ATP5MK, ATP5PB, ATP5PD, ATP5PO, ATP6V1A, ATP6V1G1, ATRX, ATXN10, ATXN2L, AUP1, B2M, B3GALT6, B3GAT3, BAG2, BANF1, BAZ1B, BBX, BCAP31, BCAS2, BCKDHA, BCLAF1, BIRC2, BMS1, BOD1L1, BOLA2, BRD2, BRD3, BSCL2, BTAF1, BUD13, BYSL, BZW2, C11orf98, C15orf40, C19orf53, C1QBP, C1orf122, C1orf35, C3, C4A, C5orf15, C8orf33, C9orf78, CA1, CACYBP, CAD, CALD1, CALM1, CALR, CALU, CAMSAP2, CANX, CAPN1, CAPRIN1, CAPS, CAPZA1, CAPZB, CASC3, CASP8AP2, CAST, CAT, CAV1, CAVIN1, CAVIN3, CBLL1, CBR1, CBX3, CBX4, CBX5, CCAR1, CCAR2, CCDC124, CCDC134, CCDC137, CCDC43, CCDC47, CCDC50, CCDC88A, CCDC9B, CCN1, CCNL1, CCNT1, CCNT2, CCPG1, CCT2, CCT3, CCT4, CCT5, CCT6A, CCT7, CCT8, CD109, CD151, CD2BP2, CD44, CD55, CD59, CD74, CDC23, CDC27, CDC37, CDC45, CDC5L, CDC73, CDH13, CDIPT, CDK1, CDK11B, CDK5, CDK5RAP1, CDK5RAP2, CDK5RAP3, CDK9, CDS2, CDV3, CEMIP2, CEP170, CEP350, CFAP97, CFL1, CHCHD1, CHCHD3, CHD1, CHD1L, CHD8, CHERP, CHID1, CHLSN, CHMP4B, CHP1, CHST14, CIAPIN1, CIRBP, CISD1, CISD2, CIT, CKAP2L, CKAP4, CKAP5, CKB, CLASP1, CLASRP, CLCN7, CLINT1, CLK1, CLK3, CLNS1A, CLPTM1L, CLPX, CLTC, CMC2, CMSS1, CMTR1, CNN3, CNOT1, CNOT12, CNP, CNPY3, CNTNAP1, CNTNAP3B, COA3, COIL, COL11A1, COL18A1, COL5A1, COL6A3, COLGALT1, COPA, COPB1, COPB2, COPE, COPG1, COPG2, COPRS, COQ8A, COX17, COX19, COX4I1, CPSF6, CPSF7, CPT1A, CRIPT, CRKL, CRTAP, CRYBG3, CS, CSDE1, CSE1L, CSNK1D, CSNK2A1, CSNK2A2, CSNK2B, CSPG4, CSRP1, CSRP2, CSTB, CTBP2, CTHRC1, CTNNA1, CTNNB1, CTNND1, CTPS1, CTR9, CTSB, CTSD, CTTN, CWC22, CWC25, CWC27, CYB5B, CYB5R1, CYB5R3, CYC1, CYCS, CYFIP1, DAAM2, DAD1, DAP3, DARS1, DBNL, DBR1, DCAF1, DCAF7, DCAKD, DCD, DCTN1, DCTN2, DCTN3, DCXR, DDB1, DDOST, DDX1, DDX17, DDX19A, DDX20, DDX21, DDX23, DDX24, DDX27, DDX28, DDX39A, DDX3X, DDX41, DDX42, DDX46, DDX47, DDX5, DDX56, DDX6, DDX60, DDX60L, DECR1, DECR2, DEFA1, DEK, DENND4B, DERL1, DES, DHCR24, DHCR7, DHRS3, DHRS7B, DHX15, DHX16, DHX29, DHX30, DHX36, DHX38, DHX40, DHX57, DHX8, DHX9, DIABLO, DIDO1, DIMT1, DIPK2A, DIS3, DKC1, DMAC1, DMXL1, DNAJA1, DNAJA2, DNAJA3, DNAJB1, DNAJB11, DNAJB12, DNAJB6, DNAJB9, DNAJC1, DNAJC10, DNAJC13, DNAJC19, DNAJC3, DNAJC8, DNAJC9, DNPEP, DOCK4, DOCK6, DOCK7, DPM1, DPP7, DPY19L1, DPYSL2, DPYSL4, DRAP1, DRG1, DSTN, DTX3L, DTYMK, DUT, DYNC1H1, DYNC1I2, DYNC1LI1, DYNC2I1, DYNLL1, DYNLT1, DYNLT3, E2F7, EBP, ECM1, ECPAS, EDC4, EDF1, EDIL3, EEF1A1, EEF1B2, EEF1D, EEF1E1, EEF1G, EEF2, EEFSEC, EFCAB5, EFTUD2, EHBP1L1, EHD1, EHD4, EIF1AX, EIF2AK2, EIF2AK3, EIF2AK4, EIF2B4, EIF2S1, EIF2S2, EIF2S3, EIF3A, EIF3B, EIF3C, EIF3D, EIF3E, EIF3F, EIF3G, EIF3H, EIF3I, EIF3J, EIF3K, EIF3L, EIF3M, EIF4A1, EIF4A3, EIF4B, EIF4E, EIF4G1, EIF4G2, EIF4H, EIF5A, EIF5B, EIF6, ELAVL1, ELMO2, ELOA, ELOB, ELOC, ELP1, EMC1, EMC2, EMC3, EMC4, EMC6, EMC7, EMD, EMG1, EMILIN1, ENDOD1, ENO1, ENSA, ENY2, EPB41L2, EPRS1, ERAL1, ERAP1, ERC1, ERGIC1, ERGIC2, ERGIC3, ERH, ERLEC1, ERLIN2, ERMP1, ERO1A, ERP44, ESF1, ESR1, ESYT1, ESYT2, ETFA, ETFB, EWSR1, EXOC4, EXOC5, EXOC7, EXOSC10, EXOSC2, EXOSC4, EXOSC6, EXOSC7, EXOSC8, EXOSC9, FABP1, FAF2, FAHD2A, FAM120A, FAM120C, FAM133B, FAM32A, FAM50A, FAM76B, FAM91A1, FANCI, FASN, FASTKD2, FASTKD3, FASTKD4, FASTKD5, FAU, FBL, FCGBP, FDPS, FEN1, FGB, FH, FHL2, FIP1L1, FKBP10, FKBP11, FKBP1A, FKBP2, FKBP8, FLII, FLNA, FLOT1, FMNL2, FMNL3, FMR1, FN1, FN3KRP, FNBP4, FNDC3B, FOCAD, FOXRED1, FRA10AC1, FRG1, FRMD5, FRMD6, FRYL, FTH1, FTSJ3, FUBP3, FUS, FXR1, FXR2, G3BP1, G6PD, GADD45GIP1, GAK, GALK1, GALNT2, GANAB, GAPDH, GARS1, GART, GAS2L3, GATAD1, GBA1, GCAT, GCN1, GDI2, GEMIN4, GEMIN5, GEN1, GFPT1, GFPT2, GGCX, GGH, GHITM, GID4, GID8, GIGYF2, GLG1, GLO1, GLT8D1, GLUD1, GMDS, GMPPA, GNA11, GNAT3, GNB1, GNL1, GNL3, GOLGA2, GOLGA3, GOLGA7, GOLIM4, GOLM1, GOT2, GPAA1, GPALPP1, GPAT3, GPAT4, GPATCH1, GPATCH11, GPATCH8, GPC1, GPD2, GPNMB, GPX1, GPX4, GPX8, GRN, GRSF1, GRWD1, GSN, GSPT1, GSTK1, GSTP1, GTF2B, GTF2F1, GTF2F2, GTF2I, GTPBP10, GTPBP2, GTPBP4, GULP1, H1-0, H1-10, H1-4, H1-5, H2AC4, H2BC12, H3-7, H4C1, HACD2, HACD3, HADHA, HADHB, HAGH, HARS2, HAT1, HBA1, HBD, HDAC2, HDGF, HDGFL2, HDGFL3, HDLBP, HDX, HEATR6, HELZ2, HERC1, HERC5, HEXB, HIGD1C, HINT1, HIRIP3, HJURP, HK1, HLA-A, HLA-C, HLA-DPA1, HLA-DRA, HLA-DRB3, HM13, HMGA1, HMGB1, HMGB2, HMGB3, HMGN2, HMGN4, HMGXB4, HNRNPA0, HNRNPA1, HNRNPA2B1, HNRNPA3, HNRNPAB, HNRNPC, HNRNPD, HNRNPDL, HNRNPF, HNRNPH1, HNRNPH2, HNRNPK, HNRNPL, HNRNPLL, HNRNPM, HNRNPR, HNRNPU, HNRNPUL1, HNRNPUL2, HOMER3, HP, HRNR, HS2ST1, HSBP1, HSD17B10, HSD17B11, HSD17B12, HSD17B4, HSDL1, HSP90AA1, HSP90AB1, HSP90B1, HSPA1A, HSPA4L, HSPA5, HSPA6, HSPA8, HSPA9, HSPB1, HSPD1, HSPE1, HSPG2, HTATSF1, HYOU1, IARS1, IARS2, ICAM1, IDH1, IDH2, IDH3B, IFI16, IFI6, IFIT1, IFIT3, IFT54, IFT56, IGF2BP2, IGFBP2, IGFBP7, IGSF8, IK, IKBIP, IL1RAP, ILF2, ILF3, IMMT, IMP4, IMPDH1, IMPDH2, IPO7, IPO8, IPO9, IQGAP1, IQGAP2, IQGAP3, ISCU, ISG15, ITGA3, ITGA6, ITM2C, ITPR3, IVNS1ABP, IWS1, JADE3, JAGN1, JAK1, JPT2, KANK1, KARS1, KATNAL2, KDELR1, KDM3B, KHDRBS1, KHSRP, KIF15, KIF22, KIF2A, KIF3A, KIF5A, KIF5B, KIFC1, KIN, KNOP1, KPNA2, KPNA3, KPNB1, KPRP, KRR1, KRT1, KRT10, KRT14, KRT18, KRT19, KRT2, KRT5, KRT6A, KRT8, KRT86, KRT9, KRTCAP2, KTN1, LAMA4, LAMB2, LAMP1, LAMTOR2, LANCL1, LAP3, LARP1, LARP4B, LARS1, LASP1, LBR, LCA5, LCLAT1, LCP1, LDHA, LDHB, LEMD2, LENG1, LENG8, LEO1, LETM1, LGALS1, LGALS3BP, LGALS9, LLGL1, LMAN1, LMAN2, LMF2, LMNA, LMO7, LNPEP, LNPK, LOXL2, LOXL3, LPCAT1, LPCAT3, LPGAT1, LRCH1, LRCH3, LRPAP1, LRPPRC, LRRC47, LRRC59, LRRC8A, LRRFIP1, LSG1, LSM10, LSM11, LSM14A, LSM2, LSM3, LSM4, LSM6, LSM7, LSM8, LTBP1, LTBP3, LTF, LTN1, LTV1, LUC7L, LUC7L2, LUC7L3, LUZP1, LYAR, LYPLAL1, MACROH2A1, MAEA, MAGED2, MAGOH, MAGT1, MAIP1, MAN1B1, MANF, MAP1A, MAP1B, MAP1LC3B2, MAP2, MAP2K3, MAP3K4, MAP3K7, MAP4, MAP4K4, MAP7D1, MAP7D3, MAPK6, MAPKAPK5, MAPRE1, MARS1, MAT2A, MATR3, MBNL2, MBOAT7, MCAT, MCCC1, MCCC2, MCM3, MCM4, MCM5, MCM6, MCM7, MDH2, MDK, MDN1, MECP2, MED1, MELK, MESD, METTL13, MFAP1, MFF, MFGE8, MGA, MGME1, MGP, MGST3, MIA, MICAL3, MIF, MKI67, MKLN1, MKNK1, MLEC, MLH1, MLLT1, MLLT3, MMP14, MMP2, MOB1B, MOB2, MOGS, MON2, MORF4L2, MOV10, MPC2, MPHOSPH10, MPV17, MRM1, MRM3, MRPL1, MRPL10, MRPL11, MRPL12, MRPL13, MRPL14, MRPL15, MRPL16, MRPL17, MRPL19, MRPL2, MRPL20, MRPL21, MRPL22, MRPL24, MRPL27, MRPL3, MRPL30, MRPL33, MRPL34, MRPL35, MRPL37, MRPL38, MRPL39, MRPL4, MRPL40, MRPL41, MRPL43, MRPL44, MRPL45, MRPL46, MRPL47, MRPL48, MRPL49, MRPL50, MRPL53, MRPL54, MRPL57, MRPL58, MRPL9, MRPS10, MRPS11, MRPS12, MRPS14, MRPS15, MRPS16, MRPS17, MRPS18A, MRPS18B, MRPS18C, MRPS2, MRPS21, MRPS22, MRPS23, MRPS24, MRPS25, MRPS26, MRPS27, MRPS28, MRPS31, MRPS33, MRPS34, MRPS35, MRPS5, MRPS6, MRPS7, MRPS9, MRRF, MRTO4, MSH2, MSH6, MSI2, MSN, MT-ATP6, MT2A, MTA2, MTCL1, MTCL2, MTDH, MTG2, MTHFD1, MTHFD1L, MTIF2, MTMR1, MTOR, MTREX, MUC2, MUS81, MVP, MX2, MYBBP1A, MYCBP, MYD88, MYH10, MYH14, MYH9, MYL12B, MYL6, MYO10, MYO18A, MYO1B, MYO1C, MYO1D, MYO1E, MYO5A, MYO6, MYO9B, NACA, NAMPT, NAP1L1, NARS1, NASP, NAT10, NAT14, NBAS, NCAPD2, NCAPG, NCAPH, NCBP1, NCBP2, NCBP2AS2, NCBP3, NCEH1, NCKAP1, NCLN, NCOA7, NDE1, NDUFA9, NDUFB3, NDUFB4, NDUFB5, NDUFS1, NDUFS2, NDUFS5, NDUFS6, NDUFS7, NDUFV1, NEK7, NELFE, NEMF, NENF, NES, NF2, NFASC, NFS1, NFX1, NHLRC3, NHP2, NHSL3, NIPSNAP1, NIPSNAP2, NKAP, NKTR, NME1, NME2, NMI, NMT1, NNT, NOA1, NOB1, NOC4L, NOL4L, NOLC1, NOMO1, NONO, NOP14, NOP2, NOP56, NOP58, NOP9, NOSIP, NPLOC4, NPM1, NQO2, NRP2, NSF, NSMCE2, NSRP1, NSUN2, NSUN4, NT5DC2, NTPCR, NUCKS1, NUCLEOLIN, NUDCD1, NUDT21, NUFIP2, NUMB, NUP205, NUSAP1, NXF1, OAS2, OAS3, OASL, OAT, OBI1, OCIAD1, ODR4, OGFOD3, OGFR, OPA1, ORMDL2, OS9, OSBPL10, OSBPL8, OTUD4, OTUD7B, OXA1L, OXSR1, P3H1, P3H3, P3H4, P4HA1, P4HA2, P4HB, PA2G4, PAAF1, PABPC1, PABPC4, PAF1, PAICS, PAIP1, PAK1IP1, PAM16, PAPSS1, PAPSS2, PARD3, PARL, PARN, PARP1, PARP14, PARP2, PARP9, PATL1, PAXBP1, PBXIP1, PC, PCBP1, PCBP2, PCBP3, PCCA, PCDH1, PCDHB8, PCDHGA12, PCM1, PCNA, PCYT1A, PDAP1, PDCD6IP, PDE1C, PDE6B, PDGFA, PDIA3, PDIA4, PDIA6, PDLIM4, PDXDC1, PEAK1, PES1, PEX11B, PEX14, PFKFB2, PFKFB3, PFKL, PFKM, PFKP, PFN1, PGAM5, PGK1, PHAX, PHB1, PHB2, PHC2, PHF2, PHF3, PHF5A, PHF6, PHGDH, PHKA1, PHKA2, PHKB, PHKG2, PHLDA1, PHRF1, PIGK, PIGR, PIGS, PIGT, PIGU, PIN4, PISD, PKD2, PKM, PKN2, PLAT, PLBD2, PLCL1, PLD1, PLEC, PLK1, PLOD1, PLOD2, PLOD3, PLP1, PML, PNISR, PNKD, PNO1, PNPLA6, PNPT1, POGLUT2, POLD3, POLR1D, POLR1F, POLR2B, POLR2J, POLRMT, PON2, POP1, PPHLN1, PPIA, PPIB, PPIE, PPIG, PPIH, PPIL1, PPIL3, PPIL4, PPIP5K2, PPM1B, PPM1G, PPP1CC, PPP1R11, PPP1R12A, PPP2R1A, PPP6R1, PPP6R3, PQBP1, PRAF2, PRDX1, PRDX4, PRDX5, PRDX6, PREB, PREP, PRG2, PRKAA1, PRKACA, PRKAG1, PRKAR1A, PRKCD, PRKCI, PRKCSH, PRKDC, PRKRA, PRMT1, PRMT5, PRNP, PRP4K, PRPF19, PRPF3, PRPF31, PRPF38A, PRPF38B, PRPF4, PRPF40A, PRPF40B, PRPF6, PRPF8, PRPS1, PRPS2, PRPSAP1, PRPSAP2, PRRC2A, PRRC2C, PRUNE2, PSIP1, PSMA1, PSMA4, PSMA7, PSMB1, PSMC1, PSMC2, PSMC3, PSMC4, PSMC5, PSMC6, PSMD1, PSMD11, PSMD12, PSMD13, PSMD14, PSMD2, PSMD3, PSMD4, PSMD5, PSMD6, PSMD7, PSMD8, PTBP1, PTCD1, PTCD3, PTGES3, PTN, PTPMT1, PTPN1, PTPN2, PTPRZ1, PTRH1, PUF60, PURA, PURB, PVR, PXDN, PYCR1, PYCR2, PYCR3, PYGB, PYM1, QARS1, QKI, QPCTL, RAB13, RAB14, RAB29, RAB3GAP2, RAB5A, RAB7A, RABL3, RABL6, RACK1, RAD18, RAD50, RALBP1, RALY, RAN, RANBP10, RANBP2, RANBP9, RAP1B, RARS1, RB1CC1, RBBP4, RBBP6, RBBP7, RBFA, RBFOX2, RBM10, RBM12, RBM12B, RBM15, RBM15B, RBM17, RBM19, RBM25, RBM26, RBM27, RBM28, RBM39, RBM4, RBM42, RBM5, RBM6, RBM8A, RBMS1, RBMX, RBMX2, RCC2, RCL1, RCN1, RCN2, RDH11, RDH14, RECQL, REEP3, RELL1, REPS1, RER1, RETSAT, RFC1, RFC2, RFC3, RFC4, RFC5, RFT1, RGPD3, RHEB, RHOA, RHOC, RHOT1, RIN1, RIOK1, RIOK2, RMND5A, RNF113A, RNF213, RNH1, RNMT, RNPS1, RO60, ROBO1, ROCK1, ROCK2, RP9, RPA1, RPA2, RPA3, RPL10, RPL10A, RPL11, RPL12, RPL13, RPL13A, RPL14, RPL15, RPL17, RPL18, RPL18A, RPL19, RPL21, RPL22, RPL22L1, RPL23, RPL23A, RPL24, RPL26, RPL26L1, RPL27, RPL27A, RPL28, RPL29, RPL3, RPL30, RPL31, RPL32, RPL34, RPL35, RPL35A, RPL36, RPL36A, RPL37A, RPL38, RPL39, RPL4, RPL5, RPL6, RPL7, RPL7A, RPL7L1, RPL8, RPL9, RPLP0, RPLP2, RPN1, RPN2, RPP38, RPS10, RPS11, RPS12, RPS13, RPS14, RPS15, RPS15A, RPS16, RPS17, RPS18, RPS19, RPS2, RPS20, RPS21, RPS23, RPS24, RPS25, RPS26, RPS27, RPS27A, RPS27L, RPS29, RPS3, RPS3A, RPS4X, RPS5, RPS6, RPS6KA3, RPS6KA4, RPS6KA5, RPS7, RPS8, RPS9, RPSA2, RPTOR, RPUSD4, RRAS, RRBP1, RRP12, RRP15, RSBN1L, RSRC1, RSRC2, RTCB, RTF2, RTN3, RTN4, RTRAF, RUVBL1, RUVBL2, RYBP, S100A10, S100A11, S100A13, S100A16, S100A6, S100A8, S1PR2, SACM1L, SAFB, SAMD9, SAMHD1, SAMM50, SAP30BP, SAR1A, SARNP, SART1, SART3, SBDS, SBF1, SCAF1, SCAF11, SCAF4, SCCPDH, SCD, SCYL2, SDAD1, SDE2, SDF2, SDF2L1, SDHA, SEC11A, SEC22B, SEC23B, SEC61A1, SEC61B, SEC62, SEC63, SEL1L, SELENBP1, SELENOF, SELENOH, SELENOM, SELENON, SEMA3B, SEMA3C, SEPTIN7, SEPTIN9, SERBP1, SERF2, SERPINA1, SERPINA3, SERPINH1, SET, SETX, SF1, SF3A1, SF3A2, SF3A3, SF3B1, SF3B2, SF3B3, SF3B4, SF3B5, SF3B6, SFSWAP, SFXN1, SFXN2, SFXN3, SGO1, SGPL1, SH3BP4, SH3PXD2B, SHMT2, SHPRH, SIPA1L2, SKIC8, SKP1, SLAIN2, SLBP, SLC16A3, SLC1A4, SLC25A1, SLC25A10, SLC25A11, SLC25A12, SLC25A13, SLC25A17, SLC25A19, SLC25A22, SLC25A24, SLC25A3, SLC25A36, SLC25A4, SLC25A5, SLC27A4, SLC2A1, SLC30A7, SLC35B2, SLC3A2, SLC4A1AP, SLC5A3, SLC67A1, SLC7A5, SLF2, SLFN5, SLIRP, SLTM, SLU7, SLX9, SMAD3, SMARCA5, SMC1A, SMC2, SMC4, SMIM20, SMNDC1, SMPD4, SMU1, SNAP29, SND1, SNIP1, SNRNP200, SNRNP27, SNRNP40, SNRNP70, SNRPA, SNRPA1, SNRPB, SNRPB2, SNRPC, SNRPD1, SNRPD2, SNRPD3, SNRPF, SNTB2, SNU13, SNW1, SNX5, SON, SOWAHC, SOX5, SP100, SPART, SPATS2L, SPCS2, SPIN1, SPIN2B, SPIN3, SPIN4, SPINDOC, SPNS1, SPTAN1, SPTBN1, SPTLC1, SPTY2D1, SQOR, SQSTM1, SREK1IP1, SRFBP1, SRGAP2, SRI, SRP14, SRP72, SRP9, SRPK1, SRPK2, SRPRA, SRPRB, SRRM1, SRRM2, SRRT, SRSF1, SRSF10, SRSF11, SRSF2, SRSF3, SRSF4, SRSF5, SRSF6, SRSF7, SRSF9, SSB, SSBP1, SSR1, SSR3, SSR4, SSRP1, STARD13, STAT1, STAT2, STAT3, STAU1, STAU2, STIM1, STIM2, STIP1, STK38, STK38L, STK39, STMN1, STOM, STOML2, STRA6, STRN, STT3A, STT3B, STX5, SUB1, SUCLG1, SUMO3, SUN2, SUPT16H, SURF4, SV2A, SVIL, SYNCRIP, SYNM, SYNRG, TAB1, TACC3, TACO1, TAF3, TAF4, TAGLN2, TAMM41, TANC1, TAP1, TAP2, TAPBP, TARDBP, TARS2, TAX1BP1, TBC1D10A, TBC1D10B, TBC1D5, TBCK, TBL2, TCOF1, TCP1, TDRD7, TECR, TELO2, TENT5A, TF, TFAM, TFB2M, TFIP11, TFRC, TGM2, THBS1, THBS2, THEM6, THOC2, THRAP3, TIMM23, TIMM44, TIMM50, TIMMDC1, TIMP1, TIMP3, TJP1, TJP2, TK1, TKT, TLCD3A, TLE3, TM9SF2, TM9SF3, TMA16, TMA7, TMCO1, TMED10, TMED9, TMEM109, TMEM131, TMEM161A, TMEM165, TMEM183A, TMEM214, TMEM263, TMEM33, TMEM35B, TMEM41A, TMEM43, TMEM97, TMOD3, TMPO, TMX3, TNC, TNRC6B, TNS3, TOMM34, TOMM70, TOP1, TOP2B, TOR1AIP2, TOR3A, TPI1, TPM3, TPM4, TPP2, TPX2, TRA2B, TRAM1, TRAM2, TRAP1, TREX1, TRIM21, TRIM25, TRIM28, TRIM32, TRIM38, TRIM56, TRIOBP, TRIP12, TRIP13, TRMT10C, TRMT2A, TRPV4, TRUB2, TSLIG3A, TSLIG3B, TSPO, TSR1, TTC28, TUBA1C, TUBA4A, TUBB, TUBB2A, TUBB2B, TUBB3, TUBB4B, TUBB6, TUBG1, TUBGCP4, TUFM, TUSC3, TUT7, TXN, TXNDC12, TXNDC17, TXNDC5, TXNIP, TXNL4A, U2AF1, U2AF2, U2SURP, UBA1, UBA52, UBE2D3, UBE2E1, UBE2G2, UBE2I, UBE2L6, UBE2N, UBE3A, UBE3C, UBR4, UBR5, UCKL1, UFD1, UFL1, UGDH, UGGT1, UGGT2, ULK1, UMPS, UNC45A, UPF1, UPF3B, UPP1, UQCC5, UQCRC2, UQCRH, USO1, USP10, USP11, USP15, USP16, USP34, USP39, USP40, USP54, USP9Y, UTP23, UTP25, UTP3, UTRN, UXS1, VAMP2, VAPA, VAPB, VARS1, VAT1, VCAN, VCP, VDAC1, VDAC2, VIL1, VIM, VIRMA, VKORC1, VKORC1L1, VMP1, VPS11, VPS16, VPS18, VPS36, VPS4A, VPS8, VTN, VWA8, WAC, WARS1, WBP11, WDR1, WDR11, WDR26, WDR55, WDR7, WDR77, WIZ, WLS, WRNIP1, WTAP, XIAP, XPO1, XRCC5, XRCC6, XRN1, XRN2, YARS1, YBX1, YBX3, YIF1A, YIF1B, YIPF5, YLPM1, YME1L1, YPEL5, YTHDC1, YTHDC2, YTHDF3, YWHAE, YWHAG, YWHAQ, YWHAZ, ZC3H13, ZC3H15, ZC3H18, ZC3H4, ZC3H8, ZC3HAV1, ZCCHC17, ZDBF2, ZDHHC14, ZFP36L1, ZFPL1, ZG16, ZGPAT, ZMAT2, ZNF207, ZNF418, ZNF512B, ZNF608, ZNF638, ZNF706, ZNFX1, ZRANB2, ZYX

Column: ijbsv22p1906s5.xlsx-KEGG_HOMOLOGOUS_RECOMBINATION-KEGG_HOMOLOGOUS_RECOMBINATION
Genes (28): BLM, BRCA2, EME1, MRE11, MUS81, NBN, POLD1, POLD2, POLD3, POLD4, RAD50, RAD51, RAD51B, RAD51C, RAD51D, RAD52, RAD54B, RAD54L, RPA1, RPA2, RPA3, RPA4, SEM1, SSBP1, TOP3A, TOP3B, XRCC2, XRCC3
